Paper: PMC7433823
Gene lists read by software from the paper's tables and supplementary files (Rummagene). Names were converted to human gene symbols, whatever the organism studied; row order is not kept.

Column: CAM4-9-5940-s002.docx-0-Official_gene_symbol
Caption: representing different types of immune and inflammatory activities, were defined as metagenes 12 (Table **S2**)  Table S2  Click here for additional data file
Genes (100): INPP5D C1QA GZMA IL2RG PIK3CD RNASE6 IGSF1 TFEC SLA HLA-DRB1 TYROBP SLAMF1 HLA-DOA CD163 IGSF22 PTPRC MS4A4A MNDA GBP1 HLA-DRA HLA-DPA1 CCR2 IFIT1 HLA-G HLA-DRB4 HLA-DQA1 LAIR1 SELPLG MX1 CD53 RSAD2 CXCL11 CD3D CD2 CSF2RB OAS1 HLA-F FCER1G IGSF5 HLA-A LCK SELL CCR7 IFI44 OAS3 IGDCC3 SH2D1A IL7R IFIT3 ARHGAP15 IGSF21 CORO1A HLA-DMA IFI44L STAT4 HLA-E HLA-DQB2 TAP1 HLA-DQB1 SLCO2B1 HLA-DRB3 MS4A6A HLA-DOB CD48 IGSF8 OAS2 LST1 HLA-B CCR1 IGSF6 STAT1 C1QB LAPTM5 IFI30 SAMSN1 FGL2 RAC2 ISLR2 HFE CCL5 SLC7A7 IGSF11 IL10RA DOCK2 HCLS1 HCK GZMK HLA-DPB1 CXCL10 ITGB2 IRF8 GMFG HLA-DRB5 HLA-C CXCL9 AIF1 KLRK1 HLA-DMB CD74 HLA-DQA2
